Paper: PMC7075451
Gene lists read by software from the paper's tables and supplementary files (Rummagene). Names were converted to human gene symbols, whatever the organism studied; row order is not kept.

Column: Table_5.XLSX-PPI-104_nodes_in_the_protein_protein_network
Caption: PPI network (Figure 6A). Among the 88 nodes, 54 central node genes (bold in **Table S5**)  Click here for additional data file
Genes (104): ATP1A1, MSN, HGSNAT, CTSZ, RAP2B, DUSP3, MPP1, LHFPL2, MGAT4B, OGDH, SMPD1, GAS7, RHBDF2, IL13RA1, HEPH, SMARCA2, CD74, NCDN, ITGAM, MFSD1, STAT3, THBS2, SH2B3, PLD3, PXN, TPP1, C3AR1, IFNAR1, CTSD, RNASET2, IL17RA, IL4R, RAB36, CYBB, MVP, KIAA0319L, RAB11FIP5, IQSEC1, PTPN18, GSN, TGOLN2, EEIG1, CTSA, MAN2B2, MAN2A2, EGR3, MYO1C, CNTNAP1, HPS1, STAT2, CD37, RENBP, SOD3, FURIN, LILRB4, TRIM14, CAST, SLC15A3, PRKCD, ITGB2, SLC2A5, PADI2, CD4, NACAD, SLC4A3, ABR, LPIN2, PARP3, FNBP1, MAN1C1, LIMK2, PTK2B, LCP1, STAB1, COL5A3, TOLLIP, ARSA, TCIRG1, SREBF1, SLC25A22, TBC1D1, STIM1, LGALS9, LAIR1, MICALL2, IL10RA, SLC11A1, MAP3K6, PLXND1, HCK, TLN1, SPATA20, NAGA, KIF3B, SQSTM1, C3, ITGB4, LRP1, ITGB5, TNFRSF1B, SPI1, SLC12A7, TBC1D9B, FLII

Column: Table_3.XLSX-Up-DEGs-Upregulated_differentially_expressed_genes_in_RM2_subgroup
Caption: of DEGs, we performed an annotation of the 599 significantly upregulated genes (onco role, **Table S3**)  Click here for additional data file
Genes (582): ABLIM1, FAM167A, PDGFB, PTAFR, TP53INP2, ARHGAP45, SH3PXD2B, GPRC5B, PTPN23, NCOA1, TNFRSF1B, LZTS3, EGR3, SPRYD3, FCGBP, ABCA3, ARHGAP23, MPRIP, ZNF703, FAM234A, EML3, SPTAN1, SLC43A2, RAB11FIP5, MBOAT7, MT-CO2, SLC48A1, NMT1, CDIPT, PARM1, MT-ATP8, CBX6, FAM120A, SERINC3, MEF2D, GPAT4, GORASP1, INPP5D, MOB3A, FLII, C3AR1, GRAMD4, GRINA, MVP, GRB2, CYTH4, TGFBR2, NRBP2, TRABD, ATRN, HGS, DENND11, SCAMP2, PIP5K1C, CABIN1, TPP1, MAFG, GAA, TUG1, ITGAX, CYBB, TMEM184B, ZKSCAN1, APBB1IP, MINK1, LAMP1, NISCH, HLA-DOA, HPCAL1, SORBS3, PARP3, PI4KA, LSS, CHST6, CIC, MAF, EPB41L2, NACC1, HMGXB3, NUDT16, ATP13A2, RUBCN, SKI, TAPBP, ATG9A, ZMIZ2, KIAA0319L, HCFC1, NACC2, PLCD3, NACAD, TOLLIP, SQSTM1, KCNAB2, ARHGAP4, PLEKHM2, GALNT10, PRKCA, LCP1, CHP1, OGDH, UBE2G2, ZHX3, ZBTB4, EEIG1, HEPH, CTSA, CHST15, TEX261, CNOT12, ADA2, SLC2A5, CD93, PLCB2, PNPLA2, TMEM127, MAPK3, ABR, TMEM94, MGLL, SYVN1, MAPKAPK2, SLC35F6, TUBGCP6, KIF13B, CTTN, ADAM15, CSF3R, MT-CO3, ST6GAL1, STAT2, HK1, MACF1, CD74, ARHGEF4, HGSNAT, SLC11A1, MAPK8IP3, WFS1, ACTN4, PTPN13, FHIP2B, MLLT6, CDV3, RAPGEF1, NFE2L1, RAB11FIP3, ITGB2, RHPN1, LAMB2, MAST3, MAP3K6, MSN, MT-ND1, AHNAK, PLD2, ERAP1, TLN1, CLSTN1, PFKFB3, ABCD1, ARRDC2, ARHGAP30, ABHD2, CYB5R3, C1orf198, MPP1, PLXNB2, GSN, POLR2A, SEMA3B, MT-ND4L, CAMTA2, DDX42, PPP1R9B, PTPN18, INPPL1, PTPN6, SPI1, SPTBN1, CASKIN2, BIN1, GM2A, IL4R, ANK2, MAP4K4, TNK2, ATP1A1, CMTM4, PIGQ, LENG8, MAFB, DNAJC5, ATP6V0A1, ADAR, VSIR, CNTNAP1, GPAA1, MYO1F, CRB2, MT-ND5, TMEM63A, SYNM, SLC9A1, MERTK, MAN2B2, ANKRD40, PRKCD, SLC27A1, BACE1, SLC38A10, ZNFX1, NEO1, ATN1, H6PD, CAST, FLNA, HS6ST1, VWF, SIRPA, TGOLN2, LMF2, XPO6, KCTD2, DST, TBC1D1, PACS2, TBC1D5, DIAPH1, CAPN2, RETSAT, HSPG2, AGFG2, SORL1, LRP1, CDIP1, MADD, SEPTIN8, VCL, MYOF, IRAK1, THBS2, SLCO2B1, CTSD, PTK2B, MAFK, TMEM109, ZC3H7B, MAP1A, ACO2, PITPNM1, PADI2, HCK, PLA2G15, MYH9, ARHGEF10L, PINK1, CLCN7, IL17RA, BICD2, IL13RA1, TPPP, PPARD, VPS18, PARP14, SAMD4B, MAP1B, PI4K2A, TBC1D10B, SLC23A2, KIFC2, SUSD6, MGAT5, ITGAM, CADM3, TIMP2, SPATA20, TGFB1, ZDHHC7, ATP9A, SUPT6H, TPCN1, EHD3, RPS6KA4, SYK, LAMA5, BAIAP3, SORBS1, WAS, PPP6R1, SCAMP4, EPHX1, ZMIZ1, VPS9D1, DHCR24, SELENON, PTPRF, TNS1, SASH1, TAF1C, STIM1, NCOR2, CSNK1D, TK2, WDR1, ILRUN, MCM3AP, CXCL16, NCKIPSD, CELSR2, WDR81, NCDN, COL5A3, DEF6, TBC1D16, SH2B3, PSAP, PGAP6, PLXND1, WDTC1, HDLBP, ZBTB47, CSF1R, TRIM56, MRAS, SEC14L1, SBF1, GGT5, TTC7A, FOSL2, UNC5B, DYNLL2, CD99L2, TMEM175, RHBDF2, UPF1, GOLGB1, ZBTB7B, EIF4G3, PCNX3, SCRIB, SGSM2, LTBP3, KLHL21, LPIN2, MT-ND2, NAGA, RIPOR1, SCARA3, GBA1, HUWE1, SLC41A1, MAP3K5, UBA7, PFKFB2, NDST1, KIF1A, TACC1, G6PD, MT-ND4, LRP10, APC2, MFN2, ALOX5, LPAR5, TAOK2, HPS1, SOD3, DUSP3, ARSA, PLXNB3, SELPLG, LRRC25, GLDN, GTF3C1, EIF4G1, C4B, HIPK2, HCLS1, GPR37, LILRB4, PLEC, HDAC11, CSK, MT-CYB, MAP4, MAP1S, TOM1L2, CDC42BPB, LAIR1, TRIM8, CHST1, CLUH, ANKH, MFSD1, SLC25A22, PNPLA6, SUN2, GAS7, ENG, PALD1, BCL2L2, EFCAB14, SMARCA2, MTSS2, AP1B1, LARP1, OTUD5, MT-CO1, RAP2B, MT-ATP6, PLXDC2, LHFPL2, ALAD, SLC4A3, ABCA2, NPLOC4, MPEG1, SREBF1, DYNC1H1, GLG1, LGALS9, NUMA1, SRRM2, CD4, GAS2L1, SPOCK2, AHDC1, SLC12A4, KLF13, DHX38, ANKRD52, SLC75A1, IFFO1, VPS39, FMNL1, PXN, LIMK2, PLXNA1, MGRN1, PICALM, HEG1, ECE1, AXL, SIN3B, APOL2, FLNB, SLC12A7, WNK1, ITGB5, SON, STAT3, TGM2, SORT1, MAN1C1, GBF1, KIF1C, STAB1, TRIM14, MAP7D1, PRRC2A, GNAI2, MT-ND6, PLEKHO2, CDK18, IQSEC1, SLC38A12, PRKAR1A, SLC15A3, EPB41L3, NFIC, PIEZO1, IFNAR1, TRAPPC14, AGPAT3, INTS1, ESYT2, C3, SRF, BCL6, RENBP, CYFIP1, SNPH, AKAP17A, SFXN5, SLC25A28, CD37, RNASET2, ACKR1, KIF3B, ARHGEF17, FBRS, TBC1D9B, BHLHE40, DAB2, SLC7A8, ETS2, MLEC, COL8A1, SMPD1, PLD3, EPB41L1, LYNX1, MAN2B1, FERMT3, SIPA1, SEC16A, GRK2, ITPKB, PFKL, RNPEPL1, TNRC18, BAG3, ZBTB7A, MED15, MICALL2, IL10RA, CHST3, CSF1, ITGB4, MYRF, RAB36, NR1D1, TEX2, NCKAP1L, ANXA11, GNAO1, KIAA0930, ATP2A2, PACS1, ASPNAT, MEF2A, SRCAP, TFE3, ZNF385A, OGFR, MAN2A2, ARAP1, ARHGAP1, LTBP2, BLTP2, FNBP1, DCTN1, ARNT2, GRIPAP1, LASP1, PDXK, PLBD2, LMTK1, PARP10, WIPF2, BHLHE41, CAPN1, HIPK1, A2M, SCAP, FURIN, DPYSL2, MAVS, PTPN1, GRN, PC, SMG5, CTSZ, TYK2, KIAA0513, WBP2, ESYT1, IPO13, MRTFA, MFSD12, MYO1C, MGAT4B, TCF25, SAMHD1, FAM53B, MEGF8, RNF44, TCIRG1, EHBP1L1, ARHGEF1, WASF2

Column: Table_3.XLSX-79_DEGs-79_differentially_expressed_genes_with_prognostic_value
Caption: of DEGs, we performed an annotation of the 599 significantly upregulated genes (onco role, **Table S3**)  Click here for additional data file
Genes (78): SPATA20, MLEC, TGM2, MICALL2, SLC15A3, LTBP2, ANKH, HGSNAT, ITGB5, SLC9A1, LAIR1, EHBP1L1, LYNX1, HPCAL1, SLC12A7, PLXND1, MGAT4B, SH2B3, SLC11A1, PXN, SMPD1, MYO1F, TBC1D1, TAPBP, RAB11FIP5, IL13RA1, PLEKHO2, RAP2B, HS6ST1, GPAA1, SIPA1, LRRC25, MAF, IL4R, PRKCD, ATP13A2, MAN2B2, SOD3, ALOX5, LCP1, ARHGAP30, COL8A1, DAB2, SLC43A2, ITGAM, CAST, FMNL1, SPI1, FURIN, ARHGAP4, ANXA11, HPS1, ESYT2, SLC25A22, PLA2G15, PTPN1, CTSA, MAFK, PLXNA1, HK1, TOLLIP, MYO1C, PLBD2, ENG, MFSD1, CYTH4, PLD3, TNFRSF1B, FERMT3, MPP1, FLII, TCIRG1, PTPN6, HEPH, FOSL2, CSNK1D, KCTD2, STAT3

Column: Table_3.XLSX-64_indentified_DEGs-64_genes_were_validated_to_be_significantly_related_to_the_poor_prognosis_in_the_CGGA_dataset
Caption: of DEGs, we performed an annotation of the 599 significantly upregulated genes (onco role, **Table S3**)  Click here for additional data file
Genes (63): PLD3, MAF, LAIR1, HEPH, ESYT2, TNFRSF1B, MLEC, LTBP2, ARHGAP4, MYO1C, PRKCD, CAST, TGM2, FMNL1, ARHGAP30, FLII, SLC11A1, MICALL2, HS6ST1, FERMT3, ENG, CSNK1D, TBC1D1, PLEKHO2, COL8A1, SLC12A7, RAP2B, MAFK, LCP1, SLC43A2, ITGB5, IL13RA1, SOD3, STAT3, PXN, MAN2B2, SH2B3, PTPN1, MGAT4B, LYNX1, ITGAM, KCTD2, RAB11FIP5, LRRC25, PLA2G15, CTSA, SLC9A1, HGSNAT, HPS1, PTPN6, IL4R, TCIRG1, FOSL2, TOLLIP, CYTH4, ALOX5, MYO1F, DAB2, FURIN, PLXND1, PLXNA1, MFSD1, SPI1
